Paper: PMC13502861
Gene lists read by software from the paper's tables and supplementary files (Rummagene). Names were converted to human gene symbols, whatever the organism studied; row order is not kept.

Column: medi-105-e50269-s001.xlsx-Sheet1-Unnamed_10
Genes (1556): A1BG A4GALT AARS1 ABHD10 ABLIM3 ABO ACAA1 ACADM ACADVL ACAN ACAT1 ACAT2 ACBD6 ACE ACOT13 ACP1 ACP3 ACP5 ACP6 ACTN1 ACVRL1 ACY1 ACYP2 ADA2 ADAM22 ADAM23 ADAMTS13 ADAMTS5 ADAMTSL1 ADAMTSL2 ADGRE2 ADGRF5 ADGRG1 ADH1A ADH1B ADH1C ADH4 ADH5 ADH6 ADH7 ADIPOQ ADK ADSL ADSS1 AFM AFP AGER AGFG1 AGRN AGRP AGT AHSG AIDA AIF1 AIF1L AK1 AKR1A1 AKR1B1 AKR1C3 AKR1C4 AKR1D1 AKR7A2 AKR7A3 ALAD ALCAM ALDH3A1 ALDOC ALKBH3 ALPG ALPP AMBP AMIGO2 AMY1A AMY2A AMY2B ANG ANGPT1 ANGPT2 ANGPTL1 ANGPTL3 ANGPTL4 ANPEP ANTXR2 ANXA1 ANXA11 ANXA2 ANXA4 ANXA7 AOC1 AP1G2 AP2A2 APCS APEX1 APLP1 APLP2 APMAP APOA4 APOA5 APOBEC3G APOC1 APOC3 APOE APOF APOH APOL1 APOL3 APOM APP APRT ARF4 ARFIP1 ARHGAP1 ARHGAP25 ARHGAP45 ARHGDIB ARHGEF25 ARL3 ARRB1 ARSB ARSK ART3 ART4 AS3MT ASAH2 ASF1A ASGR1 ASIP ASL ASPH ASPN ASRGL1 ATF6B ATOX1 ATP1B2 ATRN ATXN3 AZGP1 B3GAT3 B3GLCT B3GNT2 B3GNT8 B4GALT1 B4GALT2 B4GALT6 B4GALT7 BCAM BCAN BCAT2 BCHE BDH2 BDNF BIN1 BLVRA BLVRB BMP1 BMP10 BMP7 BMPER BOC BOLA1 BOLA3 BPGM BPHL BPI BPIFB1 BPNT1 BPNT2 BRSK2 BST1 BTD BTN3A1 BTN3A3 BTNL8 C11orf68 C1QC C1QL1 C1QTNF3 C1QTNF5 C1QTNF9 C1RL C1S C2 C3 C4BPA C5 C6 C7 C8G C9 CA1 CA10 CA11 CA13 CA3 CA6 CAB39 CACNA2D3 CACYBP CADM1 CADM2 CALCB CALCOCO2 CAMK2D CAPG CAPN2 CAPZA1 CARS1 CASP3 CAT CBL CBLN1 CBLN4 CBR1 CBR3 CCDC126 CCDC134 CCDC50 CCDC80 CCL11 CCL14 CCL15 CCL16 CCL17 CCL18 CCL21 CCL22 CCL23 CCL25 CCL28 CCL3 CCL3L1 CCL5 CCL7 CCL8 CCM2 CCN4 CCN5 CCNH CCT5 CD109 CD14 CD177 CD200 CD200R1 CD209 CD244 CD248 CD274 CD300A CD300C CD33 CD4 CD46 CD48 CD55 CD58 CD59 CD5L CD68 CD72 CD8A CDCP1 CDH17 CDH5 CDHR5 CDNF CDON CEACAM8 CEL CELA2A CEMIP2 CERT1 CES1 CFB CFD CFH CFHR1 CFHR2 CFHR4 CFHR5 CFI CHAD CHGA CHGB CHI3L1 CHI3L2 CHIT1 CHKB CHL1 CHMP2A CHMP2B CHMP3 CHRDL2 CHST1 CHST11 CHST12 CHST15 CHST4 CHST9 CILP2 CKMT1A CLEC11A CLEC12A CLEC1B CLEC3B CLEC4G CLIC1 CLIC4 CLIC5 CLINT1 CLMP CLN5 CLPS CLSTN1 CLSTN2 CMPK1 CNDP1 CNN1 CNP CNPY3 CNRIP1 CNTFR CNTN1 CNTN2 CNTN4 CNTN5 CNTNAP2 COCH COL10A1 COL11A2 COL15A1 COL18A1 COL2A1 COL6A1 COL6A2 COL6A3 COL9A1 COLEC10 COLEC11 COLEC12 COLGALT1 COMP CP CPA4 CPB1 CPB2 CPLX1 CPM CPN2 CPNE1 CPOX CPQ CPXM1 CPZ CR1 CR2 CRABP2 CRADD CRAT CREB3L4 CREG1 CRELD1 CRHBP CRISP2 CRISPLD2 CRK CRKL CRLF1 CROT CRP CRTAC1 CRTAM CRYBB1 CRYZ CSF1R CSF2RB CSK CSRP1 CST1 CST2 CST3 CST4 CST5 CST6 CST7 CTRB1 CTRB2 CTSA CTSB CTSF CTSH CTSO CTSS CTSV CTSZ CX3CL1 CXCL1 CXCL11 CXCL12 CXCL16 CXCL2 CXCL6 CXCL9 CYB5A CYB5D2 CYB5R2 DAPK2 DAPP1 DARS1 DARS2 DBI DCLK1 DCN DCXR DDAH1 DDOST DDT DDX19A DDX19B DDX6 DECR1 DECR2 DEF6 DEFB1 DKK1 DKK2 DKK3 DKKL1 DLD DLK1 DLK2 DLL1 DLL4 DMKN DNAJA4 DNAJB11 DNAJB12 DNAJB4 DNAJC10 DNAJC17 DNAJC30 DNER DNPH1 DOK2 DPEP1 DPEP2 DPP4 DPP7 DPT DPY30 DSC2 DSC3 DSCAM DSG2 DTD1 DTD2 DTYMK DUSP28 DUT DYNLL2 EBI3 ECH1 ECI1 ECI2 ECM1 EDAR EDDM3A EDIL3 EFEMP1 EFHD1 EFNA3 EFNA4 EFNA5 EFNB2 EGF EGFLAM EGFR EIF1AD EIF2B1 EIF4B EIF5A ELANE EMILIN3 ENDOU ENG ENGASE ENO2 ENO3 ENPEP ENPP2 ENPP5 ENPP7 ENTPD1 ENTPD5 ENTPD6 EPB41 EPHA1 EPHA10 EPHA2 EPHA4 EPHA5 EPHB1 EPHB2 EPHB4 EPHB6 ERAP1 ERAP2 ERBB3 ERLEC1 ERO1B ESAM ESD ESM1 EVL F10 F11 F13B F2 F5 F7 FABP1 FABP2 FABP4 FAH FAHD1 FAIM FAM151A FAM171B FAM177A1 FAM20A FAM20B FAM234B FAM3B FAM3D FAP FAS FASN FBLN1 FBLN5 FBP1 FCER2 FCGR2A FCGR2B FCGR3A FCGR3B FCMR FCN1 FCN2 FCN3 FCRL1 FCRL3 FCRL4 FCRL6 FCRLB FER FERMT3 FETUB FGF2 FGF7 FGFBP1 FGFBP3 FGFR1 FGFR3 FGG FGL1 FH FHIT FIS1 FJX1 FKBP1B FKBP2 FKBP4 FKBP7 FLII FLRT2 FLRT3 FLT4 FMOD FN1 FOLH1 FOLR2 FOLR3 FREM2 FRZB FSTL1 FSTL3 FSTL4 FUT3 FUT5 FUT8 FYN G3BP1 GAA GABARAPL2 GALK1 GALNT13 GALNT16 GALNT3 GAS1 GAS6 GBP1 GBP2 GC GCA GCDH GCKR GCLM GDF15 GDI2 GFRA1 GFRA2 GFRAL GGA1 GGA3 GGH GHR GKN2 GLCE GLIPR1 GLIPR2 GLO1 GLRX GLRX2 GLRX3 GLTPD2 GLUL GM2A GMFG GMPR GMPR2 GNGT2 GNLY GNMT GNPNAT1 GNPTG GNRH2 GNS GOLM1 GP1BA GP5 GP6 GPC1 GPC5 GPD1 GPNMB GPT GPX1 GPX7 GRAMD1C GRB2 GREM1 GREM2 GRHPR GRN GSK3A GSN GSR GSS GSTA1 GSTM1 GSTM3 GSTM4 GSTO1 GSTP1 GSTT2B GSTZ1 GUCA2B GUK1 GUSB GXYLT1 GZMA GZMK GZMM H6PD HADH HAGH HAPLN1 HAPLN4 HARS1 HAVCR1 HAVCR2 HBEGF HBZ HDAC2 HDGF HDGFL3 HDHD2 HEBP1 HEXB HEXIM1 HGF HGFAC HHIP HIBCH HINT1 HK2 HK3 HLA-DQA2 HMBS HNRNPAB HP HPCAL1 HPGDS HRG HS3ST3A1 HS3ST3B1 HS6ST1 HS6ST3 HSD17B14 HSP90B1 HSPA13 HSPA1A HSPB1 HSPG2 HSPH1 HTATIP2 HTN3 HTRA1 HYAL1 IBSP ICAM1 ICAM5 ICOSLG IDH1 IDI1 IDI2 IDUA IFI16 IFNAR1 IFNL3 IFNLR1 IGDCC4 IGF1R IGF2R IGFALS IGFBP2 IGFBP3 IGFBP6 IGFBP7 IGFLR1 IGLL1 IGLON5 IGSF3 IGSF8 IL10RB IL11RA IL12B IL12RB1 IL15RA IL16 IL17B IL17RA IL17RD IL18BP IL18R1 IL18RAP IL1R1 IL1R2 IL1RAP IL1RN IL20RA IL22RA2 IL23R IL27RA IL2RA IL2RB IL33R IL36R IL5RA IL6R IL6ST IL7R IL9 IMPA1 IMPDH1 INHBA INHBB INHBC INPP5B INSR IRAG1 IRF3 ISG15 ISLR2 ISOC1 ITGA2 ITIH1 ITIH2 ITIH3 ITIH4 ITIH5 ITLN1 ITPA IVD JAG1 JAM3 JUND KDR KIAA1549L KIFBP KIR2DL3 KIR2DL4 KIRREL2 KL KLB KLC1 KLK10 KLK11 KLK13 KLK14 KLK15 KLK7 KLK8 KLKB1 KNG1 KPNA6 KREMEN1 KRT1 KRT5 KYAT3 KYNU LAG3 LAMC2 LANCL1 LANCL2 LAP3 LAYN LBP LCN1 LCP1 LCT LDHA LDLRAP1 LEAP2 LECT2 LEFTY2 LEPR LGALS2 LGALS3 LGALS3BP LGALS4 LGALS9 LGALSL LGMN LGR4 LGR5 LHB LIFR LILRA2 LILRA4 LILRA5 LILRA6 LILRB1 LILRB2 LILRB3 LILRB5 LIN7B LINGO1 LINGO3 LIPN LMAN2 LMAN2L LOXL3 LPO LRIG1 LRIG3 LRP10 LRP11 LRP4 LRP8 LRPAP1 LRRC15 LRRC32 LRRC4C LRRTM2 LSAMP LTA4H LTBP4 LUM LY75 LY86 LY9 LYN LYPD3 LYVE1 MAN1A2 MAN1C1 MAN2B2 MANBA MANEA MANF MANSC1 MANSC4 MAP1LC3B MAP2K1 MAPK12 MAPK13 MAPK14 MAPK3 MAPK9 MAPKAPK2 MAPRE1 MAPRE2 MASP1 MATN2 MATN3 MATN4 MAX MBL2 MCL1 MDGA1 MDGA2 MDH1 MDH2 MDK MESD MET METAP1 METTL24 MFAP2 MFAP4 MFGE8 MFNG MGAT2 MGAT4B MGAT4C MGP MIA MICA MICB MIF MINPP1 MLN MMAB MMP1 MMP10 MMP12 MMP13 MMP16 MMP19 MMP2 MMP7 MMP8 MMP9 MPO MRC1 MRC2 MSMB MSR1 MST1 MTHFD1 MTHFS MTHFSD MTIF3 MTRF1L MUC16 MX1 MXRA7 MXRA8 MYBPC1 MYOC MYOM2 NAAA NADK NAGK NAGLU NAGPA NANS NAP1L4 NAPA NAXE NBL1 NCAM1 NCAM2 NCAN NCF1 NCK2 NCR1 NCR3 NDNF NDST1 NECTIN2 NEGR1 NEK7 NELL1 NEO1 NFASC NFU1 NID1 NID2 NLGN1 NLGN2 NMB NME2 NME4 NMI NMRAL1 NMT2 NOG NOTCH1 NOTCH3 NOTUM NPDC1 NPL NPNT NPPB NPTX1 NPTX2 NPTXR NPW NQO1 NQO2 NRP1 NRP2 NSFL1C NT5C NT5C2 NT5C3A NT5C3B NT5E NT5M NTF3 NTM NTN1 NTN4 NTNG1 NTRK2 NTRK3 NUCB1 NUDCD3 NUDT12 NUDT2 NUDT5 NUDT9 OAF OBP2B OGN OLA1 OLFM1 OLFM2 OLFML3 OMD OMG OPRPN OSMR OVCA2 OXT P4HB PAK4 PAM PARK7 PATE4 PCBD1 PCDH10 PCDH9 PCK1 PCNP PCOLCE PCOLCE2 PCSK1 PCSK2 PCSK7 PCSK9 PCYOX1 PDAP1 PDCD1LG2 PDCD5 PDCD6 PDCD6IP PDE5A PDGFD PDGFRA PDGFRB PDGFRL PDHX PDIA3 PDIA5 PDLIM1 PDLIM4 PDXK PEAR1 PEBP1 PENK PF4 PF4V1 PFKM PGAM2 PGD PGLS PGLYRP1 PGLYRP2 PGLYRP3 PGM1 PGP PHPT1 PI3 PIANP PIGR PILRA PIP PIP4K2A PKDCC PKP2 PLA2G12B PLA2G2A PLA2G7 PLA2R1 PLAT PLAU PLAUR PLCG1 PLCG2 PLD3 PLEK PLEKHA1 PLEKHA7 PLG PLOD2 PLTP PLXNA1 PLXNA4 PLXNB2 PLXNC1 PLXND1 PMEL PMM2 PNKP PNLIPRP1 PNLIPRP2 PNP POFUT1 POFUT3 POGLUT1 POGLUT3 POMGNT2 POR POSTN PPA1 PPCS PPFIA1 PPIA PPIC PPID PPIE PPIF PPIH PPIL1 PPM1A PPME1 PPP1R1A PPP2R5A PPT1 PRCP PRDX1 PRDX3 PRDX6 PREP PRG3 PRKCA PRKCB PRKCSH PROC PROK2 PROS1 PRPSAP1 PRPSAP2 PRSS1 PRSS2 PRSS22 PRSS27 PRSS3 PRSS57 PRSS8 PRTN3 PRXL2A PSAP PSAPL1 PSAT1 PSG1 PSG3 PSG4 PSG5 PSG7 PSG9 PSMB1 PSMB4 PSMD9 PSME2 PTGDS PTGFRN PTGR1 PTGR3 PTK7 PTN PTPRJ PTPRU PXDN PYGL PYY QDPR QPCT QPCTL QSOX2 RAB1A RAB21 RAB5A RAB6B RAC1 RAD23B RARRES1 RARRES2 RBM17 RBP1 RBP4 RBP7 RDX RECQL REG1A REG1B REG3A REG3G REG4 RELT REN RET RETN REXO2 RFK RGMA RGMB RHOC RIDA RIPK2 RMDN1 RNASE1 RNASE2 RNASE3 RNASE4 RNASE6 RNASET2 RNPEP ROBO1 ROR1 ROR2 RPE RPIA RPN1 RRM1 RRM2B RSPO1 RSPO3 RSPO4 RTN4IP1 RTN4R RTP4 S100A12 S100A14 S100A16 S100A2 S100A4 S100A6 S100A7 S100A9 SAA1 SAA2 SAA4 SAR1A SARS2 SAT2 SBDS SCARA5 SCARF1 SCARF2 SCG3 SCGB3A1 SCIN SCO2 SCUBE1 SCUBE3 SECTM1 SELE SELENOM SELENOW SELL SELP SELPLG SEMA3C SEMA3E SEMA3G SEMA4A SEMA4D SEMA5A SEMA6A SEMA6B SEMA7A SERPINA1 SERPINA10 SERPINA11 SERPINA12 SERPINA3 SERPINA4 SERPINA5 SERPINA9 SERPINB1 SERPINB13 SERPINB5 SERPINB8 SERPIND1 SERPINE1 SERPINE2 SERPINF1 SERPINF2 SERPING1 SERPINH1 SEZ6L SFRP1 SFRP4 SFTPB SFTPD SH3BGRL2 SH3BGRL3 SH3BP2 SH3GLB2 SHANK3 SHBG SHC1 SHH SHMT1 SIGLEC12 SIGLEC14 SIGLEC15 SIGLEC5 SIGLEC6 SIGLEC7 SIGLEC9 SIRPA SIRPB1 SIRPG SLAMF1 SLAMF6 SLAMF7 SLIT2 SLITRK1 SLITRK3 SLITRK5 SLITRK6 SLPI SMAD1 SMAD2 SMAP1 SMOC1 SMOC2 SMPD1 SMPDL3A SMTN SNTB1 SNUPN SNX1 SNX8 SOD3 SORD SPARC SPARCL1 SPATA20 SPHK1 SPINK1 SPINK2 SPINK4 SPINK5 SPINK6 SPINK7 SPINT1 SPINT2 SPINT3 SPOCK2 SPOCK3 SPON1 SPON2 SPP1 SRA1 SRGN SRI SRL ST13 ST3GAL1 ST3GAL6 ST6GALNAC6 ST8SIA6 STAMBP STARD5 STAT3 STAT6 STC1 STIM1 STMN1 STX7 STX8 SUGT1 SULT1A3 SULT2A1 SUMO3 SVEP1 SWAP70 SYK TAC1 TAFA5 TAGLN2 TALDO1 TAPBP TAPBPL TARS1 TAX1BP3 TBCB TBCE TBL2 TCL1A TCN1 TCN2 TEC TEK TESC TF TFF1 TFF2 TFPI TFPI2 TFRC TGFBI TGFBR3 TGM2 TGM4 THBS2 THBS3 THBS4 THG1L THSD1 TIE1 TIGIT TIMD4 TIMP2 TIMP3 TIMP4 TINAGL1 TIRAP TLL1 TLR1 TLR3 TMEFF1 TMEM106B TMEM132A TMEM132B TMEM132C TMEM132D TMEM190 TMPO TNC TNFAIP3 TNFAIP6 TNFAIP8 TNFRSF10D TNFRSF11B TNFRSF17 TNFRSF19 TNFRSF1A TNFRSF1B TNFRSF21 TNFRSF6B TNFSF12 TNFSF13B TNFSF15 TNFSF8 TNR TNXB TOLLIP TP53I3 TPI1 TPP1 TPSAB1 TPSB2 TPST1 TPST2 TPT1 TRABD2A TREM1 TREM2 TREML2 TRIL TRIM3 TRIP10 TSG101 TSTD1 TWSG1 TXNDC12 TXNDC15 TXNDC5 TXNL4B TXNRD1 TYMP TYRO3 UBASH3B UBE2F UBE2I UBE2K UBE2N UBLCP1 UCMA UFC1 UGDH UGT1A1 UGT1A6 ULBP3 UNC45A UNC5B UNC5C UNC5D UPP1 UROD UROS USP15 USP8 UST UXS1 VASN VAT1 VAV1 VCAM1 VEGFA VEGFC VIM VIT VNN2 VOPP1 VPS26A VPS4A VSIR VTA1 VTI1B VWA1 VWA2 VWC2 WARS1 WFDC1 WFDC2 WFDC5 WFIKKN1 WFIKKN2 WIF1 XCL2 XPNPEP1 XRCC4 XXYLT1 YWHAB YWHAG YWHAH ZFAND1 ZYX

Column: medi-105-e50269-s002.xlsx-S2-FDR-corrected_Mendelian_randomization_analysis
Genes (550): A4GALT ABO ACAN ACE ACP5 ACP6 ACYP2 ADAM23 ADAMTS13 ADAMTS5 ADH1A ADH6 ADIPOQ AFM AGRP AGT AIF1 AIF1L AKR1A1 AKR7A2 AKR7A3 ALAD ALCAM ALPG ALPP AMY1A AMY2A AMY2B ANG ANTXR2 ANXA11 AOC1 APCS APOE APOH APOM APRT ARF4 ARL3 ARSB ART4 ASAH2 ASIP ASPN ATF6B ATRN ATXN3 B3GNT2 B3GNT8 B4GALT2 B4GALT6 BCAM BCHE BDH2 BMPER BPI BPNT2 BST1 BTD BTN3A3 C1QC C1QTNF9 C2 C4BPA C6 C7 CA1 CA10 CA6 CAPG CAPN2 CASP3 CAT CBLN1 CBLN4 CCDC134 CCL14 CCL15 CCL16 CCL18 CCL23 CCL25 CCL3 CCL3L1 CCL8 CD109 CD14 CD177 CD200R1 CD209 CD300A CD300C CD33 CD55 CD5L CDCP1 CDH17 CDNF CDON CES1 CFB CFH CFHR2 CFHR4 CFHR5 CHI3L1 CHIT1 CHL1 CHRDL2 CHST9 CLEC1B CLEC3B CLIC4 CLIC5 CLN5 CLPS CLSTN1 CNDP1 CNRIP1 CNTFR CNTN1 CNTN2 CNTN4 COCH COL10A1 COL11A2 COL15A1 COL18A1 COL6A1 COL6A2 CPA4 CPB1 CPB2 CPM CPN2 CPQ CPXM1 CR1 CR2 CRABP2 CRELD1 CRHBP CRISP2 CRKL CRTAC1 CRTAM CRYZ CSF1R CST3 CTSB CTSH CTSS CXCL1 CXCL12 CXCL6 DARS2 DBI DLK2 DOK2 DPEP2 DPT DSC2 DSG2 DTD1 DTD2 DTYMK DUSP28 EBI3 EDAR EFEMP1 EFNB2 EGF EGFR ELANE EMILIN3 ENGASE ENPEP ENPP5 ENTPD5 EPB41 EPHA1 EPHA4 EPHA5 EPHB1 EPHB2 ERAP1 ERAP2 ESD F11 F13B F2 F5 F7 FABP2 FAH FAM151A FAM20A FAM3B FAS FCER2 FCGR2A FCGR2B FCGR3A FCGR3B FCN1 FCN2 FCRL3 FETUB FGFBP3 FGFR1 FGL1 FKBP1B FKBP4 FKBP7 FLRT2 FLRT3 FRZB FUT3 FUT5 FUT8 GAA GALNT16 GBP1 GDF15 GFRA2 GFRAL GGH GKN2 GLIPR2 GLRX2 GLTPD2 GM2A GMPR GNLY GOLM1 GP6 GPC5 GPNMB GRAMD1C GREM1 GRHPR GSN GSTM1 GSTM4 GSTO1 GSTP1 GSTZ1 GXYLT1 HAGH HAVCR1 HAVCR2 HDGF HDHD2 HEBP1 HEXB HGFAC HIBCH HP HPGDS HRG HSP90B1 ICAM1 ICAM5 IDI2 IDUA IFNAR1 IFNLR1 IGDCC4 IGF2R IGFBP3 IGFLR1 IGLL1 IL10RB IL15RA IL16 IL17RA IL17RD IL1RAP IL1RN IL22RA2 IL27RA IL33R IL5RA IL6R IL6ST IRF3 ITIH2 ITIH3 ITIH5 ITPA JAG1 KDR KIAA1549L KIR2DL3 KIR2DL4 KL KLK14 KNG1 KYNU LAMC2 LBP LCT LECT2 LEPR LGALS3 LGALS4 LGMN LGR5 LILRA4 LILRB1 LILRB3 LILRB5 LIPN LRIG1 LRIG3 LRP11 LRP8 LRRC15 LUM LY75 LY9 LYVE1 MAN1A2 MANEA MANSC4 MAPRE1 MATN2 MATN3 MATN4 MDGA1 MDGA2 MFAP4 MFGE8 MIA MICA MICB MMAB MMP10 MMP12 MMP7 MRC1 MRC2 MSMB MSR1 MTHFS NAAA NAGK NAGLU NAGPA NANS NBL1 NCAM1 NCF1 NCK2 NCR1 NCR3 NDST1 NEGR1 NELL1 NFASC NME2 NME4 NMT2 NPTX1 NPTXR NPW NQO2 NRP1 NRP2 NT5C2 NTF3 NTN1 NTN4 NTRK3 NUDT2 NUDT9 OLFM1 OLFM2 OPRPN OVCA2 OXT PAM PARK7 PCDH9 PCOLCE2 PCSK1 PCYOX1 PDCD1LG2 PDCD5 PDCD6 PDCD6IP PDE5A PDGFD PDGFRB PDIA5 PEAR1 PENK PGLS PGM1 PGP PKDCC PLA2G2A PLA2R1 PLAUR PLG PLTP PLXNA4 PLXNB2 PLXNC1 PLXND1 PNLIPRP2 PNP POFUT3 POGLUT3 PPID PREP PROS1 PRSS2 PRSS3 PSAPL1 PSG3 PSG7 PSG9 PSMB4 PTGR1 PTPRU QDPR QPCT RARRES1 RBP7 REG1A REG1B REG3A REG3G RETN REXO2 RGMA RNASE3 RNASE4 RNASET2 RNPEP ROBO1 ROR1 RSPO1 S100A12 S100A16 S100A6 SAA1 SAA2 SAA4 SCARF1 SCUBE1 SELL SEMA3E SEMA4D SEMA5A SEMA6A SERPINA1 SERPINA10 SERPINA11 SERPINA12 SERPINA3 SERPINA4 SERPINA9 SERPINB8 SERPING1 SEZ6L SFTPD SH3GLB2 SIGLEC12 SIGLEC14 SIGLEC5 SIGLEC6 SIGLEC9 SIRPA SIRPB1 SLAMF7 SLITRK3 SMAP1 SMOC1 SMOC2 SMPD1 SNUPN SPARC SPARCL1 SPATA20 SPINK6 SPINT2 SPOCK3 SPON1 SPON2 ST3GAL6 ST8SIA6 STARD5 SUMO3 SVEP1 SWAP70 TAC1 TAPBPL TARS1 TBCB TCN1 TCN2 TFF1 TGFBI TGFBR3 THBS2 THBS4 THSD1 TIMP3 TIMP4 TIRAP TLR1 TLR3 TMEM132A TMEM132B TMEM132C TMEM132D TMEM190 TNC TNFRSF1B TNXB TOLLIP TP53I3 TPSAB1 TPSB2 TPST1 TPST2 TREM1 TRIP10 TSTD1 TXNDC5 UCMA UGT1A1 UNC5B UNC5C UNC5D UROD USP15 VAV1 VEGFC VIT VNN2 VSIR VTA1 VWA1 VWA2 VWC2 WFDC1 YWHAB
